Paper: PMC6372293
Source: Rummagene, which extracts columns of genes from supplementary tables. Genes are given as human symbols even where the study used another organism, and not in the table's order.

Column: v1.xml-Table_2-Example_Proposed_Gene
Genes (9): GALNT2, CARS1, CYP2R1, GCKR, CASR, CYP24A1, DHCR7, GC, ST6GALNAC3
